Gene lists read by software from the paper's tables and supplementary files (Rummagene). Names were converted to human gene symbols, whatever the organism studied; row order is not kept.

Genes (13): MKRN1 KITLG RNF114 RNF43 RBBP6 CUL3 MDM2 APC TRIM25 HUWE1 NEDD4L TRIM22 TRIM65
Column: cancers-14-05354.nxml--E3_Ligase
Caption: E3 ligase, such as activation or inactivation, have not been confirmed (Table 2 and **Table 3**)  Type and site of mutations in CCMDM2TRIM65RBBP6RNF43Skp2HUWE1NEDD4L

Genes (9): FOXA2 CCNE1 TCEAL1 MYC STK17A PARP10 IER3 NOD2 PTEN
Column: cancers-14-05354.nxml--Targets_for_Ubiquitination
Caption: E3 ligase, such as activation or inactivation, have not been confirmed (Table 2 and **Table 3**)  Type and site of mutations in CCMDM2TRIM65RBBP6RNF43Skp2HUWE1NEDD4L

Genes (6): RBBP6 NEDD4L MDM2 RNF43 HUWE1 TRIM65
Column: cancers-14-05354.nxml--E3
Caption: E3 ligase, such as activation or inactivation, have not been confirmed (Table 2 and **Table 3**)  Type and site of mutations in CCMDM2TRIM65RBBP6RNF43Skp2HUWE1NEDD4L

Paper: PMC9658772
